Paper: PMC3879203
Source: Rummagene, which extracts columns of genes from supplementary tables. Genes are given as human symbols even where the study used another organism, and not in the table's order.

Column: 1471-2164-14-897.pdf-8-Nearest_gene
Genes (15): CAVIN1, SLC25A24, SPATA17, SERGEF, ACKR1, CPEB2, GPAM, TMEM130, POU6F2, NUDT7, CDH13, SCEL, HTR2A, ANKRD54, GAS1

Column: 1471-2164-14-897.pdf-9-Nearest_gene
Genes (21): AGPAT5, DHX35, MAGED2, CDK14, KRTAP10-12, SLC1A2, LDLRAD3, KCNH8, CMC1, PLEKHB2, NES, MGST1, ZNF521, TENM2, NXF3, DOCK10, RWDD3, PAG1, MTPN, OXSM, ACYP2
